Paper: PMC6679139
Gene lists read by software from the paper's tables and supplementary files (Rummagene). Names were converted to human gene symbols, whatever the organism studied; row order is not kept.

Column: ijms-20-03425.nxml--TFs
Caption: of TFBSs for the 13 TFs in the five cell types is listed in **Table 6**  The number of TFBSs for the additional 13 TFs in the five cell typesCEBPBCHD2EZH2MAXMXI1MYCNRF1NRSFP300RAD21RFX5TAF1TBP
Genes (12): EZH2, TAF1, NRF1, CHD2, MAX, RAD21, CEBPB, TBP, RFX5, MXI1, MYC, REST
